Paper: PMC3933698
Source: Rummagene, which extracts columns of genes from supplementary tables. Genes are given as human symbols even where the study used another organism, and not in the table's order.

Column: pone.0089957.s002.docx-0-GENE; pone.0089957.s001.docx-0-GENE
Caption: 0.026; rs10851906, p = 0.041 and FAM13A (rs7671167, p = 0.029) under recessive model (**table S2**)  (DOCX)  Click here for additional data file
Genes (17): AQP5 CAT EPHX1 FAM13A GC GSTP1 HHIP IL13 IL6 IREB2 MMP12 SERPINA3 SERPINE2 SFTPB SFTPD SOD3 TIMP2
